Paper: PMC13781038
Source: Rummagene, which extracts columns of genes from supplementary tables. Genes are given as human symbols even where the study used another organism, and not in the table's order.

Column: mmc1.docx-0-Gene
Genes (7): BMP2, BMP4, BMP5, BMP6, BMP7, COL1A1, COL3A1
